Paper: PMC12450834
Source: Rummagene, which extracts columns of genes from supplementary tables. Genes are given as human symbols even where the study used another organism, and not in the table's order.

Column: MCO2-6-e70394-s001.xlsx-TableS5-Unnamed_9; MCO2-6-e70394-s001.xlsx-TableS5-Unnamed_10; MCO2-6-e70394-s001.xlsx-TableS5-Unnamed_22
Genes (269): SKA3, COL18A1, TRIM65, PRUNE2, KIDINS220, AMZ1, CSMD2, SHROOM4, MYO7A, PHRF1, ADAMTSL2, PPL, RTEL1, KDM3A, HERC5, UGGT1, KIF26B, WNK1, FRMPD1, MCPH1, ANKAR, RAVER1, STOX2, SETD1A, MYO15B, SLC12A3, FNDC1, RYR2, NOTCH1, ITPRID1, PEPD, LOXHD1, ASCC3, CNTNAP2, DOCK6, PRKDC, MROH1, ARID1A, MRTFA, ASTN2, TCHH, CDK5RAP2, MEGF6, DACT1, PIEZO1, USP24, MAP3K9, SCARF1, ZNF786, AP5B1, BAHCC1, CEP290, HK3, PLEKHA7, ASXL3, CBARP, CTU2, FAM13B, MYCBPAP, TOGARAM2, FKBP15, OPLAH, LTBP2, RBM23, FBRS, SCAND3, TUBGCP6, RRP12, MICAL1, KIRREL2, MAN2A2, KIR2DL4, ALG13, TOMM20L, KAT2B, WDR90, ADGRV1, ZNF98, ZNF423, ZNF778, SNX19, KIF18B, PKDREJ, DKC1, INTS1, NCKAP5, DHX37, CCDC171, OAS3, TLN2, EMILIN1, COL24A1, NOS2, FLNB, CFAP46, MCM3AP, MYH7B, KSR2, SYNGAP1, PIWIL3, ANO9, HMCN2, GALNT18, GXYLT1, DENND4B, IGFN1, ADAMTS20, RAI1, DMXL1, PLXNB3, XDH, IL12RB1, PAPLN, FRYL, SRCAP, PLCG2, ZNF418, KIF26A, SPTBN2, SON, DIS3L, CHRNA10, IFT122, KAT6A, ENDOG, SLC39A6, CFAP65, FRMD4A, PRX, ITIH1, MUC19, QRICH2, C2orf78, TNRC6C, STAT6, HCLS1, GIGYF1, AARS2, REV3L, SEC16A, FLT4, SLC1A7, RHOT2, BAZ2B, ITPR1, SELENOO, HOXA10, NACAD, LRP5, ARVCF, STARD8, FN1, CCP110, ITPR3, LRTM3, DMXL2, HIVEP3, PHC2, NOTCH4, VCL, DNAH14, CCDC88C, CHD3, CCDC185, FREM1, EFCAB8, EPHA8, SLC4A3, SYNM, AOX1, NIN, ARAP2, BTNL8, MAP1A, TRPS1, WDR97, TENM3, MSH6, CACNA1H, COL11A2, ATP11A, ENPEP, DMD, GCN1, CDC42BPB, ASTE1, PLEKHG4, BLTP1, TNK2, NLRP9, MYO16, MUC4, IGSF22, ESYT1, LAMB1, KIF1B, PLD2, NCOR2, TRIL, NLRX1, ARID1B, TNRC18, SORCS2, EVPL, ANKS1B, ANKRD17, URB2, ARFGEF3, CAMTA1, PKN3, LAMB3, RHBDF1, ZFR2, GOLGB1, NPHP4, SBF1, BICRA, APC, ADCY4, SRRM5, ABI3BP, NCOA3, CCDC157, DNAH6, ZNF804A, CPAP, KIF16B, EML6, OR6C76, ALPK2, PFKL, MED15, CAPN15, BIRC6, ACACB, CDAN1, ICE1, MEGF8, NIPBL, BPTF, TMC3, ITGA2B, USF3, ENAM, TDRD12, ZSCAN29, OR8G1, IRAK3, FCHSD1, DOCK3, GLG1, SPTB, SLC26A1, SPEG, ZNF469, WDR87, PCDH15, LLGL2, C6orf132, NAALADL1, PIEZO2, ALK, SCN10A, GPR179, CFAP74, WIZ, LIPE, SCN11A, SALL3

Column: MCO2-6-e70394-s001.xlsx-TableS7-Unnamed_9; MCO2-6-e70394-s001.xlsx-TableS7-Unnamed_10; MCO2-6-e70394-s001.xlsx-TableS7-Unnamed_22
Genes (31): KIF1B, ARID1B, BICRA, CDK5RAP2, COL11A2, SRCAP, ITGA2B, CHRNA10, PCDH15, PRKDC, NOTCH1, MEGF8, ADGRV1, MCPH1, SLC12A3, LOXHD1, CDC42BPB, NIPBL, ZNF469, RAI1, DMD, NIN, LRP5, ATP11A, VCL, SORCS2, DMXL2, FLNB, RYR2, MYO7A, CCDC88C

Column: MCO2-6-e70394-s001.xlsx-TableS8-Table_S8_Statistical_summary_of_the_genes_enriched_in_LoF_variants_filtered_by_AF_0_01_for_the_SMD_cohort
Genes (123): PACRGL, NHS, SGO1, HSD17B13, TRMT10C, SPTBN5, TFAM, CCDC3, L3HYPDH, MAGEA4, NUAK2, CAPN10, DYNC2H1, COLGALT2, RBM23, CC2D2B, PCDHGA7, SLC34A1, TLR4, MYH1, TOP1MT, PRKN, MFRP, THAP11, RADIL, HDAC10, HYAL4, PPIF, NOD1, MCTP2, LAMA3, SP9, NECAB2, TRPM2, KRI1, CCDC146, CFAP45, CHD1L, USF3, METTL21C, CEP57, SEPTIN14, ABCC8, CCDC27, CASP10, PRSS56, MYH2, DLL3, PIF1, MST1R, ATP1A4, ZIC4, OR6C76, ASB5, CEP164, DNAH5, MUCL3, C9, HCLS1, METTL13, ADAMTS18, TCIRG1, YDJC, MTERF3, EYS, PERM1, INTS14, FAM114A2, PAXIP1, ATP12A, IL12RB1, SCGB1D2, TGFB1, FGD2, MNDA, CNTLN, SYNGAP1, CEP290, ANKRD60, MUC16, MS4A18, AAR2, PCYT1A, MBD2, SKA3, CCM2L, ZKSCAN7, BTNL8, SLC25A16, CUBN, KIAA0825, KEL, ATN1, SLC36A2, KSR1, PCDHGA11, GUCY1A1, MTMR2, FAM9A, ACER1, NWD1, ZFYVE26, RAD50, SPATA6L, FOXF2, TRIM65, RCC1L, SLC36A4, COL4A3, ARHGEF18, CCDC89, CROCC2, PREB, CTU2, LAMA1, FANCE, ENPEP, FSIP2, OGFOD2, TARM1, C1orf167, ADGRE3, CACNA2D4

Column: MCO2-6-e70394-s001.xlsx-TableS13-Unnamed_9; MCO2-6-e70394-s001.xlsx-TableS13-Unnamed_10; MCO2-6-e70394-s001.xlsx-TableS13-Unnamed_22
Genes (430): LRP4, CFAP99, SKA3, MCTP2, CASP10, SYNGAP1, RELB, FMO3, KANK1, ASH1L, CDH17, FBRS, PKN3, RBM23, GCN1, SASH1, SLC26A8, KEL, SNX17, ATOSB, PNLIPRP1, ADGRV1, IGSF1, DNHD1, CENPP, SCN11A, MTMR3, UNC13D, MYH7, SNTG2, PIGN, RBP3, DLC1, ACAP3, SEC16A, SON, SI, DMXL1, DCHS1, BLTP2, KRT26, REV3L, ICE1, TUT7, ROBO4, ADAM2, RALGAPA2, INTS1, ZNF865, TFB1M, COLQ, ZC3H3, SPTA1, CFH, NUP210, DNAH14, CAAP1, GLI2, TNRC18, NCOA7, KIF20B, PIEZO2, TIE1, PRR15L, ABCB5, FBH1, FLNB, MAGEL2, RBM25, MEGF10, STARD9, NPHS1, BOC, PRDM10, TBC1D12, ASNSD1, EMCN, RAB40B, COQ4, MYO19, MRTFA, BRD10, FAM193A, ALDH16A1, EVPL, N4BP2L2, CEP295, ACLY, ZSWIM6, NOTCH4, MMRN2, COL2A1, F5, TEX15, LRWD1, CRYBG3, ANKEF1, LARS2, EML5, ZNFX1, ATP2C2, ZNF638, VILL, ZNF618, OTUD1, OR8G1, ZNF99, NID1, ASXL3, PKD2L1, KIF19, ZNF276, TOMM20L, SFI1, CLCA1, TNRC6A, SDK1, SLC67A2, AP3D1, WDR93, DOCK6, PTCH1, C12orf56, RGS12, C16orf96, KRTAP4-5, ZNF467, IGSF9B, CNTLN, MALRD1, ZNF862, TOPBP1, MYO7A, TNC, PSD4, STOX2, PYGM, SLC38A12, COL4A4, MUC19, IKBKE, IPO4, TECTA, MIA2, LDB3, PROZ, BLTP1, CILP2, ATXN1, MUC6, MUC22, NEK1, OR6C76, LRIF1, ATXN7, CDHR5, NPAP1, SPTBN2, LRRK2, STK11IP, DIPK1C, MYO1H, ZFHX2, TICRR, CHAMP1, EPHB2, SCN5A, THADA, GAB2, BICRA, USP36, LRP8, P3H2, MAST2, HECTD1, RBM45, TP63, PAPOLB, DNAAF4, SETDB1, MUSK, MAP3K9, PLEKHG5, NOD2, ORC1, CCDC88B, QRICH2, SETD2, FER1L5, ABO, CHTF18, RYR2, DHX37, NRROS, CFAP65, TDRD6, DOCK8, WDR74, FKBP15, SOX1, CABIN1, CSPG4, KIF21B, ITGBL1, CCDC57, ALPK2, RBM5, ZFC3H1, RPL3L, DYSF, FAM149A, TTC6, NOTCH1, SPOCD1, HCN2, ELN, ADGRL1, ARVCF, DIPK1B, HAP1, PROM2, MYG1, SRRM5, NCOR2, SYTL2, NCOA3, PIEZO1, PKD1L2, ATP2C1, ADGRA1, PROSER1, ATG2A, MDC1, COL27A1, DNAJC17, COL15A1, BAHCC1, LPIN3, PRAMEF20, MYH14, ANK1, PRDM2, OTOF, MYH4, SVEP1, FMO2, MICAL1, MICU2, PCDHA12, CANT1, GLRB, ELL, ADAMTS9, UBR2, CSMD3, DNAH12, SYK, GLT8D2, NWD2, MROH2A, CD101, MED1, NPHP4, LRIT3, SH2D3C, DOCK11, DSG1, ITGB4, KLKB1, KCP, CACNA1E, SNAPC4, PTK2B, BOD1L1, TOP3A, SOX18, MCC, FRYL, BMX, CACNA1H, WDR7, DMBT1, OPLAH, ANKRD24, SYNPO, BTNL8, POU6F2, IRF2BPL, PHLDA1, POMGNT1, TAS1R3, HAL, DCBLD1, LRRIQ3, C1orf167, KTN1, IGSF9, KCNA7, ATG2B, CTSE, SPTB, MRPL37, TNRC6B, KIF1B, HFM1, ARHGAP29, TUBGCP6, ITIH1, ELAPOR2, KIF14, RAD54B, PRKDC, ITPRID1, C4orf50, SYTL3, GCC2, KIF17, GPLD1, ARFGEF3, FSIP2, NT5E, KDM6B, RTP5, ZNF98, MAB21L4, PMPCA, LMTK2, PRKRA, ZNF839, HKDC1, AFMID, EML6, ZNF335, SCN10A, SLC66A1, ACOX3, KATNIP, ACTL7B, SLC47A1, LY75, LRTM3, MYO15B, ARAP1, ZDBF2, PTPRN, HMCN2, USP54, MYO9B, VSTM2L, FNDC9, ENAM, CDC42BPG, ZFR2, NCOR1, ITPKB, C6orf132, RP1, DOCK10, GRIN3B, C7, KIF4B, EMILIN1, SORL1, DENND4C, WWP2, FAM171A2, IGFN1, PLB1, CIC, LAMC1, TSHZ2, PNPLA6, EDC3, URB2, FAM186B, POU3F2, HTR3B, ADAM15, TAF15, ADAMTS2, PPL, PDZRN3, SLC26A9, SPPL2B, ABCA10, POMGNT2, CEP170B, TPRN, IL4I1, COL18A1, FOXC1, MORN1, LTBP4, SBF1, DTNB, ZNF564, PTPRS, MEGF8, TSC2, DNAH6, ERN2, ADAM8, TFAM, KARS1, NUAK1, PCNX1, THBS4, PDZRN4, PCDHGA4, ZNF646, PLCL1, SPMIP4, CAGE1, OR4K14, ABCC10, KLHDC4, TBC1D4, AARS2, TTLL10, ZNF528, ACOT11, USF3, MUC4, IL10RA, PCDHA5, TRIP11, ZNF628, SLF1, ATR, ABCB6

Column: MCO2-6-e70394-s001.xlsx-TableS15-Unnamed_9; MCO2-6-e70394-s001.xlsx-TableS15-Unnamed_10; MCO2-6-e70394-s001.xlsx-TableS15-Unnamed_22
Genes (51): TP63, SETD2, POMGNT1, RPL3L, FOXC1, KIF1B, UNC13D, PRKRA, PNPLA6, FLNB, ADGRV1, GLI2, MYO7A, TOP3A, PTCH1, ELN, EPHB2, KARS1, SCN5A, TNC, RP1, RYR2, ANKRD24, DNAJC17, COL2A1, ATG2B, AP3D1, ASH1L, PRKDC, LRP4, COL27A1, DCHS1, HCN2, MYH7, RBP3, ARHGAP29, OTOF, EDC3, LDB3, MEGF8, COL4A4, ITGB4, BICRA, TPRN, TECTA, SLC38A12, MYH14, LARS2, ORC1, IL10RA, NOTCH1

Column: MCO2-6-e70394-s001.xlsx-TableS16-Table_S16_Statistical_summary_of_the_genes_enriched_in_LoF_variants_filtered_by_AF_0_01_for_the_FMD_cohort
Genes (156): DYRK3, SYNGAP1, ACOT11, RBM5, PAX4, LILRB5, GRAMD2A, PATJ, EBNA1BP2, SPEF2, KRT28, SHPK, MSH6, ODAD4, CD37, CSPP1, RNPC3, TNXB, ESCO2, CKAP2, CASP10, PRKRA, APAF1, EEF1AKMT2, XRCC2, LPIN3, CHPF, RIN1, SPMIP10, MKKS, DNAH10, HRCT1, CNDP2, PEX6, STK36, BNIP5, SAMD9L, ABCB5, LRRC14, CCDC28A, C4orf54, RBM45, CCNDBP1, PLB1, TESK2, USH2A, COL7A1, RHBG, DNAH9, ATP6V1C2, CCNO, ABCC10, CETP, UGT2A1, SH2D4A, TFAM, SKA3, URM1, EXOC2, CENPQ, SERPINE2, SLC39A14, CEP63, CATSPERG, THBS3, DCDC2C, ANGPTL6, CROCC2, MRPL37, ARHGAP28, TBC1D8, ST8SIA5, KCP, RBM23, ZNF467, MYO1H, MTG2, HMCN2, IQCN, GRIN3B, LMF2, DNAAF4, AVEN, AGPAT3, CEP72, PCSK1N, FYB2, MMP9, DERL3, KCNT2, PROZ, DNAI7, KDM1B, B4GALNT2, RHD, COX7A1, SH3RF1, UGT2A2, ARL14, FAM186A, SI, LRP8, BBS4, OR6C76, LRIF1, NFU1, RIPOR3, PLAAT4, MYO15B, SMYD1, GUCD1, MUC22, GPR68, RBM25, ENTPD4, RHBDL2, SMG9, OPN1SW, POLR3B, METTL8, LRRC49, FAM81B, MCTP2, ANGPTL3, SPTBN5, KIAA2012, MT1HL1, BPHL, HPF1, TXLNB, FGD2, PATL2, INVS, HLTF, BEST4, SEC14L3, ADCY7, BTNL8, TAF1B, MUCL1, NCOA3, SYTL2, ADAM8, ETNPPL, SPDL1, TPST1, SLC44A3, LRRC34, TYRP1, ADGRG4, CIMIP2A, CD101, SLC2A4RG, CCDC175, PTPN4, MRS2

Column: MCO2-6-e70394-s001.xlsx-TableS18-Unnamed_9; MCO2-6-e70394-s001.xlsx-TableS18-Unnamed_10; MCO2-6-e70394-s001.xlsx-TableS18-Unnamed_22
Genes (10): SYNGAP1, LPIN3, CASP10, LRP8, PRKRA, SYTL2, SKA3, MYO15B, BTNL8, RBM5

Column: MCO2-6-e70394-s001.xlsx-TableS23-Table_S23_List_of_enriched_genes_expressed_in_the_stria_vascularis_cells_shared_between_SMD_and_FMD
Genes (43): SON, FRYL, FKBP15, ARFGEF3, EML6, NPHP4, DMXL1, ZFR2, EVPL, SEC16A, COL18A1, FBRS, SPTB, REV3L, PIEZO1, TUBGCP6, DOCK6, FLNB, KIF1B, TNRC18, PRKDC, EMILIN1, INTS1, MEGF8, MICAL1, USF3, OPLAH, PKN3, ARVCF, DHX37, STOX2, SBF1, NCOA3, NOTCH1, URB2, SPTBN2, PPL, NOTCH4, ICE1, BAHCC1, NCOR2, MAP3K9, AARS2

Column: MCO2-6-e70394-s001.xlsx-TableS24-Table_S24_List_of_SMD_FMD_and_all_MD_candidates_genes_replicated_in_the_cohort_of_Fisch_K_M_et_al_2024
Genes (56): MYO9B, MICAL1, ANK1, SORL1, MYH14, ITGB4, SFI1, LRP4, FLNB, SEC16A, PSD4, DENND4C, IGSF9B, USP36, THADA, NCOR2, HFM1, TNC, CDC42BPG, DCHS1, THBS4, PRKDC, MDC1, HKDC1, KDM6B, TNRC18, MYO15B, TSC2, EML6, KIF1B, PIEZO1, NID1, SVEP1, NEK1, DOCK6, ABCB6, PPL, GLI2, STARD9, DOCK8, FSIP2, DNHD1, DNAH14, MEGF8, CABIN1, PTPRS, SON, KLHDC4, TRIP11, BOD1L1, DNAH6, COL4A4, MORN1, DOCK10, PIEZO2, SBF1

Column: MCO2-6-e70394-s001.xlsx-TableS24-Unnamed_1
Genes (48): EML6, TNRC6C, PLEKHA7, NCOR2, LAMB1, PLD2, COL11A2, TNRC18, PRKDC, FRMD4A, SBF1, MEGF8, SNX19, KIF1B, COL24A1, APC, CEP290, ARAP2, ESYT1, PIEZO2, ACACB, PPL, TLN2, ABI3BP, CPAP, DOCK6, WDR90, FLNB, KIF16B, CCDC88C, DNAH14, MSH6, HIVEP3, TENM3, IFT122, PFKL, GOLGB1, ITPR3, SEC16A, MAP1A, MICAL1, SON, FREM1, LTBP2, PRUNE2, DNAH6, PIEZO1, MYO15B

Column: MCO2-6-e70394-s001.xlsx-TableS24-Unnamed_2
Genes (86): MYH14, FSIP2, DENND4C, MORN1, COL4A4, TLN2, PLEKHA7, TSC2, USP36, TNRC18, TNRC6C, GLI2, NCOR2, NEK1, NID1, SON, ITPR3, EML6, SORL1, HFM1, PIEZO1, PFKL, ESYT1, BOD1L1, FREM1, ARAP2, CABIN1, HKDC1, CCDC88C, GOLGB1, SNX19, WDR90, ABCB6, ACACB, PTPRS, MEGF8, PRKDC, MSH6, KLHDC4, DOCK8, PSD4, APC, STARD9, CDC42BPG, FLNB, KDM6B, ITGB4, PRUNE2, TNC, CPAP, LTBP2, DNAH6, MYO15B, SBF1, MICAL1, THBS4, LAMB1, PIEZO2, DOCK6, TENM3, DNAH14, ABI3BP, SEC16A, PPL, HIVEP3, KIF16B, CEP290, SFI1, PLD2, MDC1, SVEP1, MYO9B, MAP1A, TRIP11, DNHD1, IFT122, ANK1, COL24A1, COL11A2, FRMD4A, THADA, IGSF9B, DCHS1, LRP4, DOCK10, KIF1B
